Paper: PMC9396281
Source: Rummagene, which extracts columns of genes from supplementary tables. Genes are given as human symbols even where the study used another organism, and not in the table's order.

Column: fimmu-13-961599.nxml--Gene
Caption: A panel of target genes (**Table 2**)  Genes targeted in PCR array for mouse lesion tissue expression of MC-relevant transcriptsIL1BIL3VCAM1CCL2TAC1CMA1TPSAB1TNFKITLGCCR1CPA3FCERIaITGB7
Genes (12): TAC1 CPA3 IL1B CCR1 ITGB7 KITLG TPSAB1 TNF IL3 CMA1 VCAM1 CCL2
